Paper: PMC10616117
Gene lists read by software from the paper's tables and supplementary files (Rummagene). Names were converted to human gene symbols, whatever the organism studied; row order is not kept.

Column: 42003_2023_5421_MOESM4_ESM.xlsx-Supplementary_Figure_6-Unnamed_1
Caption: legends. The raw data related to this study has been presented in Supplementary Data **1**  Supplementary Data
Genes (8): C4A, C9, C6, C2, C5, C7, C12orf57, C3
